Paper: PMC8705629
Source: Rummagene, which extracts columns of genes from supplementary tables. Genes are given as human symbols even where the study used another organism, and not in the table's order.

Column: pathogens-10-01607.nxml--Gene_Symbol
Caption: 0.05 at day 5 post C. perfringens infection in chicken jejunum (Table 1 and **Table 2**)  List of significantly downregulated genes in chicken small intestinal mucosa in response to C. perfringens infectionCORO1CPTPRFPSAPEIF4G1RPL7TBCDEIF5SMAP1DENND5BPRKCDSPTBN1PCYT1ASMAD1FAT1SLC4A7APOA4SEMA5ANCOA3TMCC3PDCD4BROXYWHAZABCB11GTF2H5LMO4CLSTN1ISCUPTP4A2SOAT1HPGDCD36EEF1A1RBP2CYP2C18RAB5ASOT3A1LCA7BF1FABP2MEP1BGAPDHRAN
Genes (41): BROX, SOAT1, SMAD1, GTF2H5, CYP2C18, EEF1A1, RPL7, RAN, YWHAZ, RAB5A, ABCB11, EIF4G1, SPTBN1, PRKCD, CA7, PTP4A2, EIF5, RBP2, FAT1, SMAP1, LMO4, FABP2, APOA4, PTPRF, CLSTN1, GAPDH, CORO1C, TBCD, NCOA3, PSAP, SEMA5A, PDCD4, MEP1B, TMCC3, FOXG1, SLC4A7, HPGD, ISCU, CD36, DENND5B, PCYT1A
